Paper: PMC9526906
Source: Rummagene, which extracts columns of genes from supplementary tables. Genes are given as human symbols even where the study used another organism, and not in the table's order.

Column: 12859_2022_Article_4965.nxml--Type_of_biomarker
Caption: was evaluated by five-fold cross-validation and we examined 65 combinations of ML procedures. Figures **1**  Selected biomarkers using LGR feature selection methodKRT25LPPR5C10orf99PRKACGSULT2A1GRIN2CEN2GBA2CUX2SNORA66
Genes (7): ATP1A4, CFHR4, FRG2, KRT28, TMEM212, ZCCHC13, ZSCAN31

Column: 12859_2022_Article_4965.nxml--Type_of_biomarker_1
Genes (9): CUX2, EN2, GBA2, GPR15LG, GRIN2C, KRT25, PLPPR5, PRKACG, SULT2A1
